Source: Rummagene, which extracts columns of genes from supplementary tables. Genes are given as human symbols even where the study used another organism, and not in the table's order.

Genes (51): AFF1, LTF, KEAP1, AKT1, AFF3, AR, MAF, JAK2, ATM, JAK3, ATR, AKT2, KDM6A, KLF6, ADAMTS20, KAT6B, JUN, ARID2, ATF1, AKT3, ARNT, ABL2, LRP1B, MAGI1, LTK, ITGB3, APC, KDM5C, AKAP9, AURKA, ASXL1, KAT6A, ADGRL3, ACVR2A, LCK, ALK, KIT, LAMP1, POT1, ITGB2, ITGA9, LPP, AURKB, MAFB, JAK1, KDR, MAGEA1, KRAS, ATRX, ARID1A, LIFR
Column: pone.0228565.s001.xlsx-Sheet1-ABL1
Caption: Waltham, MA, USA, which targets the all-exon coverage of 409 cancer and cancer-related genes (**S1 Table**)  Target gene list of the Ion AmpliSeq Comprehensive Cancer Panel™.This panel targets the all-exon coverage of 409 cancer and cancer-related genes.(XLSX)  Click here for additional data file

Genes (50): MRE11, MAPK1, MAP2K4, BCL11A, BCR, BRD3, BLM, ADGRB3, MBD1, MAP2K1, MALT1, BIRC2, BAP1, BCL9, AXL, MAP3K7, KMT2A, BCL2L2, MAP2K2, BIRC5, MPL, MMP2, MLH1, MDM2, BIRC3, BMPR1A, KMT2C, MSH2, MET, MTOR, MARK1, BCL3, BCL2, BCL11B, BCL10, BCL6, BRIP1, MDM4, MARK4, MEN1, BCL2L1, MN1, MITF, MCL1, MAML2, MSH6, MLLT10, MAPK8, BRAF, BLNK
Column: pone.0228565.s001.xlsx-Sheet1-AURKC

Genes (51): NPM1, CDH2, KNL1, CCND2, MYB, NF2, CCNE1, CARD11, NFKB2, CDK6, CDH1, CDK4, NSD1, CBL, NFKB1, NCOA4, CD79A, NIN, CDKN2A, NBN, MUC1, CDH11, MYH11, MUTYH, CDK12, BUB1B, NOTCH4, NCOA1, NFE2L2, MYCN, NRAS, NOTCH1, NCOA2, CDH20, MYH9, CDKN2C, CDC73, CCND1, MYD88, MTR, NOTCH2, MTRR, CD79B, NF1, MYCL, MYC, CDKN2B, CDH5, NLRP1, CDK8, NKX2-1
Column: pone.0228565.s001.xlsx-Sheet1-BTK

Genes (51): PDGFRA, PAX5, PIK3CG, PIK3R2, CYLD, PHOX2B, PBX1, CTNNB1, PER1, CRBN, NTRK1, PDE4DIP, PARP1, CRTC1, PGAP3, NTRK3, CREBBP, PDGFRB, CSF1R, PIK3CA, PIM1, PBRM1, DAXX, DDB2, NUP214, CHEK1, CIC, CHEK2, NUMA1, CSMD3, PIK3R1, DDIT3, PIK3CD, CTNNA1, CYP2D6, PIK3CB, PAX8, CRKL, PIK3C2B, PAK3, DCC, CREB1, PAX3, NUP98, PDGFB, PAX7, CMPK1, CKS1B, CYP2C19, COL1A1, PALB2
Column: pone.0228565.s001.xlsx-Sheet1-CEBRA

Genes (48): RB1, POU5F1, DPYD, PLAG1, ERCC2, EPHA3, PLEKHG5, DICER1, RET, RAF1, EML4, DST, PSIP1, PKHD1, PRDM1, RHOH, EP400, RARA, RAD50, REL, EPHA7, EPHB4, DNMT3A, RECQL4, EPHB6, ERCC5, ERCC4, EGFR, PRKAR1A, PLCG1, ERBB3, ERCC3, RALGDS, PMS2, PTGS2, ERCC1, PTEN, PTPN11, EPHB1, PTPRD, DEK, PTPRT, ERBB2, PMS1, EP300, ERBB4, PTCH1, PML
Column: pone.0228565.s001.xlsx-Sheet1-DDR2

Genes (51): AMER1, SOX2, RNF213, FGFR1, FGFR2, SMARCA4, SETD2, SMARCB1, SH2D1A, SMAD4, SDHC, RUNX1, FANCA, FANCF, SGK1, RUNX1T1, SBDS, FBXW7, FAS, SRC, FANCC, SOCS1, ETV1, RRM1, SDHA, RPS6KA2, FANCD2, EXT1, SMO, SF3B1, ETS1, FH, EZH2, FLI1, SDHB, ROS1, FGFR3, FLCN, SAMD9, RNF2, SEPTIN9, SOX11, ESR1, SMAD2, RNASEL, FANCG, FGFR4, SDHD, ETV4, EXT2, SMUG1
Column: pone.0228565.s001.xlsx-Sheet1-ERG

Genes (51): TGM7, GATA1, TP53, TET2, G6PD, GATA3, TLX1, TCF7L1, TGFBR2, FOXP1, STK36, HCAR1, SSX1, TNK2, FN1, TAF1L, FOXL2, TLR4, GNA11, GUCY1A2, TNFRSF14, TNFAIP3, SYNE1, TBX22, THBS1, GNAS, HIF1A, GNAQ, FZR1, TOP1, FLT3, STK11, GRM8, TCL1A, FOXO3, TAL1, SYK, GDNF, GATA2, ADGRA2, TCF7L2, TCF12, FOXP4, FLT4, TET1, TIMP3, TFE3, SUFU, TAF1, TCF3, FOXO1
Column: pone.0228565.s001.xlsx-Sheet1-FLT1

Genes (44): XRCC2, XPA, UGT1A1, IGF2R, IKBKB, WRN, XPC, TRRAP, HRAS, HSP90AA1, IKBKE, TSC1, IGF1R, UBR5, TPR, IL7R, USP9X, CILK1, IDH2, IRF4, WT1, IGF2, IRS2, ZNF384, IKZF1, IL21R, HSP90AB1, TRIM33, TSHR, HNF1A, XPO1, TRIM24, IDH1, TRIP11, ING4, IL2, WAS, HOOK3, VHL, IL6ST, TSC2, ZNF521, ITGA10, NSD2
Column: pone.0228565.s001.xlsx-Sheet1-HLF

Paper: PMC6991993
